Paper: PMC10308071
Gene lists read by software from the paper's tables and supplementary files (Rummagene). Names were converted to human gene symbols, whatever the organism studied; row order is not kept.

Column: main.nxml--Molecules
Caption: PD-L1 activity, as well as the subsequent adjustment of immunosuppression and anticancer immunotherapeutic effects (**Table 1**)  Role of E3s or DUBs in the regulation of PD-1/PD-L1 via ubiquitination or deubiquitinationRBX1COP1FBXW7DCUN1D1FBXO38Cbl-b/c-CblGastric cancerSPOPBreast cancerβ-TrCPSTUB1HRD1KLHL22OTUB1Non-small cell lung cancerUSP7USP22Colorectal cancerUSP9XCSN5Pancreatic cancer
Genes (14): USP9X, USP7, DCUN1D1, SPOP, STUB1, USP22, RBX1, FBXO38, SYVN1, COP1, OTUB1, FBXW7, COPS5, KLHL22
